Gene lists read by software from the paper's tables and supplementary files (Rummagene). Names were converted to human gene symbols, whatever the organism studied; row order is not kept.

Genes (48): ANLN, ARHGAP11A, ARHGAP11B, ARHGEF39, ASF1B, ASPM, ATAD2, ATAD5, AURKA, AURKB, BARD1, BIRC5, BLM, BORA, BRCA1, BRCA2, BRIP1, BUB1, BUB1B, CCDC150, CCNA2, CCNB1, CCNB2, CCNE2, CCNF, CDC20, CDC25A, CDC25C, CDC45, CDC6, CDC7, CDCA2, CDCA3, CDCA5, CDCA8, CDK1, CDKN2C, CDKN3, CDT1, CENPA, CENPE, CENPF, DDIAS, FIRRM, KNL1, TEDC1, TEDC2, TICRR
Column: pone.0163054.s002.docx-0-Unnamed_0
Caption: more repressed at Day 3 than at Day 1 at the same p-value threshold (**S2 Table**)  Genes displaying time-dependent changes in mRNA expression following UVR.(DOCX)  Click here for additional data file

Genes (46): CENPH, CENPI, CENPK, CENPM, CENPN, CENPO, CENPW, CEP55, CHAF1A, CHEK1, CHRNA5, CKAP2L, CKS1B, CLSPN, CPAP, DBF4, DBF4B, DEPDC1, DHFR, DLGAP5, DSCC1, DTL, DUSP9, E2F1, E2F8, EDNRA, EME1, ERCC6L, ESCO2, ESPL1, EXO1, FAM111B, FAM167A, FANCA, FANCB, FANCD2, FANCI, FBXO5, FEN1, FKBP11, FOXM1, MTFR2, PIMREG, RUMY1, RUMY2, SACK1D
Column: pone.0163054.s002.docx-0-Unnamed_2

Genes (46): CIP2A, GINS1, GINS2, GINS4, GLT8D2, GPR63, GTSE1, H2AX, H2BC9, HASPIN, HAUS8, HELLS, HJURP, HMGB2, HMMR, HPDL, HYOU1, IL7R, INCENP, IQGAP3, KIF11, KIF14, KIF15, KIF18A, KIF18B, KIF20A, KIF20B, KIF23, KIF24, KIF2C, KIF4A, KIF4B, KIFC1, KPNA2, LBR, LMNB1, MAD2L1, MCM10, MCM3, MCM5, MCM7, MELK, MKI67, MMP2, MMS22L, PCLAF
Column: pone.0163054.s002.docx-0-Down-regulated

Genes (47): MND1, MTBP, MYBL1, MYBL2, MYH15, NCAPG, NCAPG2, NCAPH, NDC80, NEIL3, NEK2, NRGN, NUF2, NUSAP1, OIP5, ORC1, ORC6, PALMD, PBK, PCDH18, PCDHAC2, PEG10, PFAS, PKMYT1, PLK1, PLK4, POLE2, POLQ, POLR3G, PRC1, PRIM1, PSMC3IP, PTGS1, RACGAP1, RAD51, RAD51AP1, RAD54B, RAD54L, RBL1, RECQL4, RFC3, RGMB, RMI1, RRM2, S1PR1, SEMA3D, SFXN2
Column: pone.0163054.s002.docx-0-Unnamed_6

Genes (45): CFAP57, SGO1, SGO2, SHCBP1, SKA1, SKA3, SKP2, SLC43A3, SLFN13, SMC2, SMC4, SOX11, SPAG5, SPC24, SPC25, STAMBPL1, STIL, SULT1E1, SUV39H1, TACC3, TCF19, TGM4, THBS1, TIMELESS, TK1, TMEM97, TOP2A, TPX2, TRAIP, TRIM59, TRIP13, TROAP, TTK, UBE2C, UBE2S, UHRF1, UTP20, WDR4, WDR62, WDR76, XRCC2, ZNF367, ZNF492, ZNF724, ZWINT
Column: pone.0163054.s002.docx-0-Unnamed_8

Genes (53): ABCA12, ABLIM3, ACBD4, ACTA2, ADAMTS13, ADAMTS7, ADAMTSL4, ADHFE1, ADSS1, AIFM3, ALDH3B2, ALOX15B, ANKRD29, APOE, ATP12A, B3GALT4, BICDL2, BLNK, BNIP3L, BTBD19, CACFD1, CARD14, CBX7, CCL20, CD68, CIMAP3, CLDN7, COX6B2, CRCT1, CREBRF, CST6, CTSS, CUL9, CYGB, DPP4, DQX1, DYRK1B, EPHB2, ESPN, FBXO32, FGF11, FN3K, FOLR3, FTH1, FTL, FXYD3, G0S2, GABARAPL1, LMNTD2, PTCHD4, SUGCT, SYNE4, THEMIS2
Column: pone.0163054.s002.docx-1-Unnamed_0

Genes (42): ATOSA, GAMT, GDA, GGT1, GIPR, GPNMB, GRIN3B, H2AC6, HBEGF, HLA-G, HSD17B14, HSD17B2, ICAM1, ICAM4, IDUA, IL32, IL33, IRAK2, IRF5, ITIH4, ITPKC, KCTD11, KLHDC9, KLHL24, KLK11, KRT15, KRT19, KRT23, KRT37, KYNU, LCN2, LYNX1, MLPH, MME, MNT, MUC1, MXD4, MXI1, MYO15B, N4BP2L1, NDRG4, NFATC4
Column: pone.0163054.s002.docx-1-Up-regulated

Genes (53): ACP7, NOTCH3, NUPR1, PIK3IP1, PLA2G4C, PLEKHG1, PNLIPRP3, PRSS22, PRSS8, PSORS1C1, QPCT, REEP6, RET, RHBDL1, RNF208, RUNDC3A, RYR1, S100A4, S100A6, SAA1, SGPP2, SIRPB2, SLC28A3, SLPI, SORT1, SPNS2, SULT1A1, TCP11L2, TIMP2, TIPE3, TLCD2, TLR2, TM7SF2, TMEM38A, TMEM61, TMEM91, TMPRSS4, TNFRSF14, TREM2, TSPAN10, TTC39A, TTC9, TTLL3, TXNIP, VAMP5, VNN1, WFDC5, YPEL2, YPEL3, YPEL4, ZFHX2, ZNF185, ZNF610
Column: pone.0163054.s002.docx-1-Unnamed_4

Genes (89): ABCC4, ABI3BP, ADAMTSL1, AGTPBP1, AKAP6, AKAP7, ALDH1L2, ALG14, ALMS1, ANKRD44, ANLN, ANXA6, APLN, ARHGAP11A, ARHGAP11B, ARHGAP19, ARHGAP33, ARHGEF39, ARSB, ASF1B, ASNS, ASPM, ATAD2, ATAD5, AURKA, AURKB, B3GLCT, BARD1, BBS9, BCAT1, BCL2, BEND6, BIRC5, BLM, BORA, BRCA1, BRCA2, BRIP1, BUB1, BUB1B, C21orf58, C5, CADPS2, CAMKMT, CBS, CCDC150, CCDC152, CCDC171, CCDC18, CCDC3, CCNA2, CCNB1, CCNB2, CCNF, CDC20, CDC25C, CDC45, CDC6, CDC7, CDCA2, CDCA3, CDCA5, CDCA7, CDCA8, CDH4, CDK1, CDKAL1, CDKN3, CDON, CDT1, CENPA, CENPE, CENPF, CENPH, CENPI, CENPM, CENPN, CENPO, CENPW, CMSS1, CPAP, DDIAS, KNL1, METTL25, PARPBP, TEDC1, TEDC2, TICRR, ZGRF1
Column: pone.0163054.s003.docx-0-Unnamed_0
Caption: down-regulated genes demonstrated significant dose-dependent decreases in gene expression at the same FDR threshold (**S3 Table**)  Genes displaying dose-dependent changes in mRNA expression following UVR.(DOCX)  Click here for additional data file

Genes (87): ARB2A, CEP112, CEP128, CEP55, CHAF1A, CHEK1, CHRNA5, CHSY3, CIT, CKAP2L, CKS1B, CLMP, CLSPN, CNTLN, CNTN1, COL12A1, COL18A1, COL4A1, COL4A2, COL8A1, COMMD1, COMMD10, CPS1, CREB5, CTNNAL1, DBF4, DBF4B, DCHS1, DEPDC1, DEPDC1B, DHFR, DIAPH2, DIAPH3, DLGAP5, DLL1, DMC1, DNAH5, DOCK10, DPYD, DPYSL3, DRC8, DRP2, DSCC1, DTL, DTWD2, DYNC2H1, DZIP3, E2F1, E2F8, EDA, EFCAB11, EFHC2, ELAVL2, ELOVL6, ELP4, EME1, ENOX1, EPB41L2, ERCC6L, ESPL1, EXO1, EXTL2, FAF1, FAM111B, FAM167A, FANCA, FANCB, FANCC, FANCD2, FANCI, FAR2, FARS2, FBN2, FBXL17, FBXL7, FBXO43, FBXO5, FGFBP1, FGGY, FHIT, FIGN, MTFR2, PIMREG, RUMY1, RUMY2, RUMY4, SACK1D
Column: pone.0163054.s003.docx-0-Unnamed_2

Genes (82): CIP2A, CRPPA, DNAAF11, FKBP11, FOXM1, GALNT10, GALNT18, GINS1, GINS2, GINS4, GIPC2, GLI1, GLT8D2, GMDS, GNB3, GPC6, GPHN, GPR39, GPR63, GPSM2, GRB14, GRIA1, GRIP1, GTSE1, H2AX, HASPIN, HAUS8, HELLS, HJURP, HMCN1, HMGB2, HMGCS1, HMMR, HS6ST2, INCENP, IQCK, IQGAP3, ITGA1, ITGA4, ITPR1, ITPR2, KCNK10, KCNQ5, KHDRBS3, KIAA0825, KIF11, KIF14, KIF15, KIF18A, KIF18B, KIF20A, KIF20B, KIF23, KIF24, KIF26B, KIF2C, KIF4A, KIF4B, KIFC1, KLHL13, KNTC1, KPNA2, L3MBTL4, LARGE1, LBR, LEF1, LFNG, LHFPL6, LMCD1, LMNB1, LNP1, LRIG1, LRP8, LRRIQ1, LTBP1, LZTS1, MAD2L1, MAGI3, MAP6, MATN3, MBOAT1, QTMAN
Column: pone.0163054.s003.docx-0-Down-regulated

Genes (88): MCM10, MCM3, MCM5, MCM6, MCM7, MELK, METAP1D, MKI67, MMP2, MMS22L, MND1, MOXD1, MSRA, MTBP, MYBL2, NCAPD2, NCAPG, NCAPG2, NCAPH, NCKAP5, NCOA1, NDC80, NEIL3, NEK2, NTM, NUF2, NUSAP1, ORC1, ORC6, OSBPL6, OXCT1, P4HA3, PALM2AKAP2, PBK, PCDHAC2, PDE4D, PDGFC, PEG10, PFAS, PHGDH, PID1, PIF1, PIK3C2G, PKMYT1, PLK1, PLK4, PLXNC1, PLXND1, POLA1, POLE2, POLQ, POLR3G, PRC1, PRDM5, PRICKLE1, PRIM1, PRKCA, PRR11, PRTFDC1, PRUNE2, PSAT1, PSMC3IP, PSRC1, PTGS1, PTPRG, PTPRZ1, PYCR1, RACGAP1, RAD51, RAD51AP1, RAD51B, RAD54B, RAD54L, RANBP17, RAPGEF4, RBL1, RECQL4, RFC3, RMI1, RNLS, ROBO1, ROR1, RPL22L1, RPS6KA2, RRM2, RSRC1, SNX29, ZNF730
Column: pone.0163054.s003.docx-0-Unnamed_6

Genes (90): AFG2A, CFAP57, IFT56, NSD2, RUNDC3B, RYR3, SCAPER, SCFD2, SCLT1, SCMH1, SCN9A, SDF2L1, SDK1, SEMA3D, SEMA3E, SEMA5A, SERGEF, SFXN2, SGO1, SGO2, SHCBP1, SKA1, SKA3, SKP2, SLC16A9, SLC2A13, SLC43A1, SLC7A5, SLC8A1, SLFN13, SLIT3, SMC2, SMC4, SMYD3, SNX29, SPAG17, SPAG5, SPATA13, SPATA17, SPATA6, SPC24, SPC25, SPEF2, STAG1, STIL, STK33, STS, STXBP4, SUPT3H, SUV39H1, SYT1, TACC3, TBX1, TCF19, TDRD9, THBS1, THBS2, TIMELESS, TK1, TLL1, TLR6, TMEM97, TMTC2, TNC, TNS1, TOP2A, TPK1, TPX2, TRAIP, TRAPPC9, TRIM59, TRIP13, TROAP, TTK, TUBA1C, TYW1B, UBE2C, UHRF1, USP13, UTP20, WDPCP, WDR4, WDR62, WDR7, WDR76, WWOX, XRCC2, XRCC4, XYLT1, ZNF367
Column: pone.0163054.s003.docx-0-Unnamed_8

Genes (91): A4GALT, ABCD1, ABHD4, ABLIM3, ACAP1, ACER2, AKR1B10, AKR1C1, AKR1C2, ARHGAP30, ARNT2, ATF3, AVPI1, B3GNT3, BCL2L1, BCL6, BIK, BIRC3, BMF, BNIP3L, BTBD19, BTG1, C1orf74, CACFD1, CARD18, CASP9, CCK, CD55, CD68, CD74, CDIP1, CDKN1A, CDKN2B, CDKN2D, CDSN, CFAP53, CGN, CHST2, CIART, CITED2, CLCF1, CLDN1, CLDN23, CLDN4, CLDN7, CLEC2B, CLU, CNFN, COQ8A, CRB3, CRCT1, CREBRF, CRISPLD2, CRYAB, CRYBG2, CSF1, CST6, CTSS, CYP2S1, DAPK1, DBNDD1, DEFB1, DENND1C, DHDH, DHRS3, DPP4, DUSP10, DYRK1B, EDA2R, ENO2, ENTPD3, ERBB3, FAM131C, FAM43A, FDXR, FLNC, FN3K, FOLR3, FTH1, FTL, FUT2, FUT3, G0S2, GDA, GDF15, GGT1, LMNTD2, LRATD1, MYRF, NATD1, TENT5A
Column: pone.0163054.s003.docx-1-Unnamed_0

Genes (83): ATOSA, CFAP92, CXCL8, GGT6, GIPR, GJB4, GLRX, GLS2, GPR37, GPRASP1, GPRC5A, GRB7, GREB1, GRHL3, GSDMA, H1-0, H1-2, H2AC25, H2AC6, H2BC12, H2BC21, H2BC5, HAP1, HAPLN3, HBEGF, HBP1, HCAR2, HCAR3, HDAC5, HDAC9, HEPHL1, HES2, HLA-G, HMOX1, HSD17B14, HSD3B7, HSPB8, ICAM1, ID2, IL1B, IL1RN, IL23A, IL36RN, INPP5J, IRAK2, IRF5, IRF6, ISG20, ISYNA1, ITPKC, KCNN4, KCTD11, KLHL24, KLK10, KLK11, KLRG2, KRT13, KRT15, KRT19, KRT34, KRT37, KRT7, KRT80, LACC1, LBH, LCE1B, LCE1C, LCN2, LIF, LYPD5, MAP1LC3A, MCHR1, MDM2, MUC1, MXD1, MXD4, MYBPHL, NCF2, NDRG4, NFKBIA, NFKBIZ, NIPAL4, SLC52A1
Column: pone.0163054.s003.docx-1-Up-regulated

Genes (92): ACP7, CLTRN, NECTIN4, NLRP10, NR1D1, NR4A1, OCLN, P4HTM, PCDH1, PDE6B, PGPEP1, PHLDB3, PI3, PIDD1, PLAUR, PLEKHG6, PNLIPRP3, PNMA8A, PNRC1, PPP1R15A, PPP1R3B, PRDM1, PRICKLE4, PRSS22, PRSS8, PTGS2, QPCT, RAB11FIP1, RASSF5, REEP6, RET, RGS16, RGS2, RHCG, RHPN1, RNASE7, RND2, RORA, RRAD, RRM2B, RTL5, RUNDC3A, S100A4, SALL4, SAMD10, SBK1, SCNN1A, SELPLG, SEMA3B, SERPINB1, SERPINB2, SERTAD1, SESN1, SLAMF7, SLC46A1, SLPI, SMOC1, SPRR1B, SPRR3, SQSTM1, SYNGR3, TCP11L2, THBD, TLR2, TM7SF2, TMEM125, TMEM184A, TMEM61, TMPRSS13, TNFAIP2, TNFRSF10C, TNFRSF14, TOB1, TP53INP1, TP53INP2, TPPP, TRAF1, TRAF3IP3, TRIM17, TSPAN10, TTC9, ULBP1, ULK1, VAMP5, VNN1, VWCE, YPEL3, YPEL4, ZFYVE1, ZNF425, ZNF432, ZNF610
Column: pone.0163054.s003.docx-1-Unnamed_4

Genes (35): ANGPTL4, ARHGAP30, ATG9B, BCAN, CAPN12, CCDC62, CCDC9B, CD8A, CEACAM1, CLDN4, CLDN7, CLEC18B, CLEC3B, CRCT1, CRYM, CSF3, CST6, CYGB, DEFB1, DEPP1, DPP4, ENTPD3, FLNC, FNDC11, FUT3, GAD1, GDA, GLRX, GOLT1A, GRIP2, HCAR3, KPLCE, SLC52A1, SOWAHB, SUGCT
Column: pone.0163054.s005.docx-0-ADAMTS14
Caption: the Day 21 DEG list revealed an overlap of 144 genes (Fig 4D and **S5 Table**)  Overlapping genes between UVR transcriptomic gene set and the DEG set from 21 days after UVR.(DOCX)  Click here for additional data file

Genes (31): CXCL8, H2AC6, H2AC8, H2BC18, H2BC21, H2BC5, H3C4, H4C8, HMOX1, HSD17B2, ICAM1, IL13RA2, IL23A, IL33R, IL6, KLK10, KPRP, KRT13, KRT19, KRT23, KRT7, KRTAP19-1, KYNU, LBH, LCE1F, LCE3D, LCN2, LEMD1, LGI2, LIF, NWD2
Column: pone.0163054.s005.docx-0-LOC646329

Genes (36): MME, MMP1, MMP3, MYPN, NECTIN4, OCLN, PADI1, PCDHAC1, PKD2L2, PLAC8L1, POSTN, PRSS22, PSCA, PTCH2, PTGS2, RGS16, RRAD, S100A12, S100A7, SCARF1, SCNN1D, SHC2, SHC4, SLAMF7, SLC22A14, SLC44A4, SPNS2, SPP1, SULT1A2, TM4SF19, TMEM88, TMPRSS11E, TMPRSS13, TNXB, TREML1, VNN1
Column: pone.0163054.s005.docx-0-MCHR1

Genes (83): ANLN, ASNS, ASPM, AURKA, AURKB, BCAT1, BCL2, BIRC5, BRCA1, BRCA2, BUB1, CCNA2, CCNB1, CCNB2, CCNF, CDC20, CDCA2, CDCA3, CDK1, CDKN2C, CDKN3, CENPA, CENPE, CENPF, CEP55, CIT, CKS1B, CPAP, DBF4B, DDIAS, DLGAP5, E2F1, E2F2, E2F8, ERCC6L, FBXO43, FBXO5, FOXM1, GAS2L3, GTSE1, H2AX, HELLS, INCENP, KNTC1, LFNG, LZTS1, MAD2L1, MKI67, MND1, MPHOSPH9, MTBP, NEK11, NEK2, NUF2, NUSAP1, OIP5, PARD3B, PBK, PHGDH, PKMYT1, PLK1, PLK4, PRUNE2, RACGAP1, RBL1, SACK1D, SGO1, SGO2, SKA1, SKA3, SKP2, SMC2, SMC4, SPC24, SPC25, STAG1, TACC3, THBS1, TIMELESS, TPX2, TTK, UBE2C, ZWINT
Column: pone.0163054.s006.xlsx-S6_Table-cell_cycle
Caption: encode DNA helicases, DNA-dependent ATPases, and pyrophosphatases that participate in DNA replication and repair (**S6 Table**)  Top UVR-responsive pathways and associated UVR target genes.(XLSX)  Click here for additional data file

Genes (59): BARD1, BLM, BRIP1, CCNE2, CDC25A, CDC25C, CDC45, CDC6, CDC7, CDT1, CHAF1A, CHEK1, CLSPN, DBF4, DMC1, DSCC1, DTL, EME1, ESCO2, EXO1, FANCA, FANCB, FANCC, FANCD2, FANCI, FEN1, FHIT, GINS1, GINS2, GINS4, HMGB2, KPNA2, MCM10, MCM3, MCM5, MCM6, MCM7, NEIL3, POLA1, POLE2, POLN, POLQ, PRIM1, PRIM2, PSMC3IP, RAD51, RAD51AP1, RAD54B, RAD54L, RECQL4, RFC3, RMI1, RRM2, TK1, TOP2A, TRIP13, UHRF1, XRCC2, XRCC4
Column: pone.0163054.s006.xlsx-S6_Table-DNA_damage

Genes (42): BLNK, BNIP3L, CARD18, CCK, CCL20, CD55, CD74, CFB, CHST2, CLU, CXCL8, DEFB1, H2BC12, H2BC21, HDAC5, HDAC9, HLA-G, HMOX1, IL1B, IL1RN, IL23A, IL32, IRAK2, ITIH4, KCNN4, KYNU, NCF2, NFATC4, NFKBIZ, NOD2, NUPR1, PLA2G4C, RNASE7, RSAD2, S100A8, SAA1, SLAMF7, TLR2, TNF, TNFSF4, UNC13D, VNN1
Column: pone.0163054.s006.xlsx-S6_Table-defense_inflammatory_response

Genes (36): ALOX12B, ASPRV1, CA2, CALML5, CDSN, CNFN, CST6, EDA2R, GRHL3, IRF6, IVL, KLK5, KLK7, KRT13, KRT15, KRT16, KRT34, KRT6B, LCE1B, LCE1C, OVOL1, POU2F3, POU3F1, PPL, PTGS2, RET, RHCG, SPRR1A, SPRR1B, SPRR2A, SPRR2D, SPRR2E, SPRR3, TGFB2, TGM1, TXNIP
Column: pone.0163054.s006.xlsx-S6_Table-ectoderm_epithelium_development

Genes (33): ADAMTSL4, AIFM3, ALOX15B, APOE, ARNT2, BBC3, BCL2L1, BIK, BIRC3, BMF, BTG1, BTG2, CARD14, CASP9, CDIP1, CDKN1A, CDKN2D, CRYAB, DAPK1, GSDMA, IGFBP3, INPP5D, MNT, NFKBIA, NR4A1, NR4A2, PRODH, RRM2B, SERPINB2, SORT1, SQSTM1, TP53INP1, TRAF1
Column: pone.0163054.s006.xlsx-S6_Table-apoptosis

Genes (23): APBA1, DNAH5, DYNC2H1, HAUS8, KIF11, KIF14, KIF15, KIF18A, KIF18B, KIF20A, KIF20B, KIF23, KIF24, KIF26B, KIF2C, KIF4A, KIFC1, PRC1, PSRC1, SPAG5, TUBA1B, TUBA1C, UCHL1
Column: pone.0163054.s006.xlsx-S6_Table-microtube

Genes (19): ASF1B, CDCA5, CDCA8, CENPH, ESPL1, H2BC9, HASPIN, HJURP, NCAPD2, NCAPG, NCAPG2, NCAPH, NDC80, NSD2, PRDM5, SMYD3, SOX6, SUPT3H, SUV39H1
Column: pone.0163054.s006.xlsx-S6_Table-chromosome

Genes (9): ADAMTS13, BCL6, BST2, CLCF1, CSF1, DPP4, HSH2D, ICAM1, ULBP1
Column: pone.0163054.s006.xlsx-S6_Table-leukocyte_activation

Genes (74): ABLIM3, ADAMTS14, ALOX5, ANGPTL4, ANKRD29, ANKRD33, APOBEC3H, ARC, ARHGAP30, ARMH1, ARNT2, ASPRV1, ATG9B, B3GNT3, BCAN, BCL2L1, BMF, BMP7, C17orf67, C6orf15, CAMP, CAPN12, CARD18, CASKIN1, CATSPERG, CCDC110, CCDC62, CCDC9B, CCIN, CD68, CD70, CD8A, CDH16, CDKN1A, CDKN2D, CDSN, CEACAM1, CEACAM6, CELF5, CHRNA9, CLCF1, CLDN17, CLDN23, CLDN4, CLDN7, CLDN9, CLEC18B, CLEC3B, CLGN, CLIC6, CNFN, COXFA4L3, CRCT1, CRISPLD2, CRYM, CSF3, CST6, CYGB, CYP24A1, CYP4F3, CYTH4, DAPK1, DEFB1, DEPP1, DHRS9, DKK4, DPP4, EFCAB12, FNDC11, HID1, KPLCE, MAB21L4, SOWAHB, SUGCT
Column: pone.0163054.s004.docx-0-ABCD1
Caption: 401 conserved UV signature DEGs, which we designated as the putative UV biomarker panel (**S4 Table**)  Conserved UVR signature genes in response to 30mJ/cm2 UVR.(DOCX)  Click here for additional data file

Genes (73): CXCL8, ELF3, ENKUR, ENTPD3, EPHB2, ESM1, FA2H, FAM110C, FAM167B, FAM25A, FBP1, FLNC, FOXA1, FTL, FUT2, FUT3, GABBR2, GAD1, GAS7, GAST, GCKR, GDA, GDF15, GDNF, GEM, GGT1, GJB4, GLRX, GOLT1A, GPRC5A, GREB1, GRIN3B, GRIP2, H1-2, H2AC6, H2AC8, H2BC18, H2BC21, H2BC5, H3C4, H4C8, HAP1, HCAR3, HLA-G, HMOX1, HPGD, HSD17B14, HSD17B2, HSPB8, ICAM1, IGFL1, IGFN1, IGSF22, IL13RA2, IL1B, IL23A, IL33R, IL36B, IL6, ILDR1, INSC, IQCN, KCNG1, KCNN4, KHDC1L, KIF26A, NWD2, PLAAT1, RIPOR3, SACK1E, SLC52A1, TCAF2, TENT5C
Column: pone.0163054.s004.docx-0-DUSP13

Genes (42): KLHL34, KLK10, KLK14, KLK6, KPNA7, KPRP, KRT13, KRT19, KRT23, KRT34, KRT37, KRT38, KRT4, KRT7, KRT78, KRT80, KRT81, KRTAP19-1, KYNU, LBH, LCE1A, LCE1B, LCE1D, LCE1E, LCE1F, LCE2A, LCE3A, LCE3D, LCE3E, LCE6A, LCN2, LDB3, LEMD1, LGI2, LIF, LRRC4, LYPD5, MAP1LC3A, MARCO, MCHR1, MEOX1, MESP1
Column: pone.0163054.s004.docx-0-KISS1

Genes (74): ACP7, MME, MMP1, MMP3, MSH4, MSX1, MUC20, MUC3A, MYBPHL, MYO7A, MYPN, NCCRP1, NCF4, NDRG4, NECTIN4, NFE2, NKAIN4, NKD2, NLGN3, OCLN, OXER1, PADI1, PCDH1, PCDHAC1, PDE4C, PDE9A, PDGFRA, PIK3R5, PKD2L2, PLA2G10, PLA2G2F, PLA2G4C, PLAAT3, PLAC8L1, PLEKHB1, PNLIPRP3, PNMA8A, POLD4, POSTN, POU4F1, PRPS1L1, PRR9, PRSS22, PRSS27, PSCA, PSG2, PSG6, PSG7, PTCH2, PTGS2, PTPN22, PWWP3B, RAB6B, RASSF5, REN, RET, RGS16, RNASE7, RNF182, RNF222, RNF223, RNF224, RPTN, RRAD, RRAGD, RUNDC3A, S100A12, S100A5, S100A6, S100A7, S100P, SALL4, SCARF1, SCG2
Column: pone.0163054.s004.docx-0-MIR23A

Genes (73): DYNLT4, SCNN1B, SCNN1D, SCNN1G, SEMA3B, SERPINB1, SERPINB2, SHBG, SHC2, SHC4, SIGLEC15, SLAMF7, SLC22A14, SLC25A41, SLC25A45, SLC35G2, SLC40A1, SLC44A4, SLC6A14, SLC6A20, SLC6A9, SLC7A11, SLCO2A1, SLPI, SMOC1, SNX32, SOD3, SPNS2, SPP1, SPRR2B, SPRR2G, SPRR3, SPRR4, STC2, STRC, SULT1A1, SULT1A2, SYNPO2L, SYT5, TIMP2, TJP3, TLCD2, TM4SF19, TMEM125, TMEM38A, TMEM40, TMEM88, TMIE, TMPRSS11B, TMPRSS11E, TMPRSS13, TNFAIP2, TNFRSF10C, TNXB, TP53INP2, TREML1, TRIM63, TRPV3, TSPAN1, TTC9, UPK2, USP2, USP44, VAV1, VNN1, VWCE, ZEB2, ZMYND15, ZNF425, ZP4, ZPLD1, ZSCAN1, ZSCAN4
Column: pone.0163054.s004.docx-0-SCN3B

Paper: PMC5028058
